Paper: PMC13423489
Gene lists read by software from the paper's tables and supplementary files (Rummagene). Names were converted to human gene symbols, whatever the organism studied; row order is not kept.

Column: ADVS-9999-e76602-s003.xlsx-CSCs_marker-Gene; ADVS-13-e76602-s003.xlsx-CSCs_marker-Gene
Genes (87): ADGRG6, AGTR1, AMER2, AMIGO2, AQP1, ARFGEF3, BCL11B, BEX5, CD55, CDCA7L, CFHR4, CRH, DDX3Y, DDX43, DLG2, ECI2, EIF1AY, ELOVL2, EMP2, ENPEP, ENPP4, EPB41L2, EPPK1, EVA1C, FABP6, FAM50B, FES, FOXA2, GCNT2, GMDS, GRB10, HLA-DPA1, HOATZ, HYCC1, IMPA2, KCND2, KIRREL1, KIRREL2, LRFN5, LY6H, MAGEA4, MSN, MYO6, NCAN, NECAB1, NFIX, NPFFR2, NPTX2, OPRK1, PARP4, PCSK6, PENK, PERP, PF4V1, PKP2, PPP1R1A, PTH2R, PXDNL, RAB34, RCAN3, RFX6, RGS22, RNF208, RPS4Y1, RSPO2, SERPINB6, SERPINB9, SLC17A6, SLC18B1, SLC1A6, SLC25A27, SLFN11, SPATA13, SPINK5, ST18, STEAP2, STX3, TEK, TIFA, TM4SF4, TMEM31, TPTE, TRIM58, UPP1, USP9Y, WDR72, ZNF556
